Paper: PMC10461406
Source: Rummagene, which extracts columns of genes from supplementary tables. Genes are given as human symbols even where the study used another organism, and not in the table's order.

Column: NIHMS1920094-supplement-Table_S4.xlsx-Table_S4A-genes; NIHMS1920094-supplement-Table_S4.xlsx-Table_S4B-gene; NIHMS1920094-supplement-Table_S4.xlsx-Table_S4C-Gene; NIHMS1920094-supplement-Table_S2.xlsx-Table_S2D-gene
Genes (954): WDR48, BCKDHA, GAPVD1, MYH9, RNF126, TIMM10, INO80C, CAPZA1, H2AX, SNAI1, BCL2L13, GLCE, ZEB2, ANP32B, TICAM2, GNA13, CSPP1, SMARCC1, RBPMS2, ABCB10, SLTM, OPRD1, TMEM258, KLLN, NDE1, IFT52, IFT172, CCNQ, NPLOC4, TACC3, NCSTN, ZNF462, SUPT3H, BTAF1, ARHGAP12, TLN1, DDRGK1, KAT6B, EPC1, CSTF2, TOP1, WNT7A, TRABD, PCDHGA12, TLE5, ATF6, TMSB10, CCNC, PRAG1, ZNF532, RBM14-RBM4, USF1, HLA-DMA, PAXIP1, DCUN1D3, EXOSC1, DHX35, RPS4Y1, INTS15, NCF1, SF1, TFAP4, EMC1, TGFBR2, WDR89, KDM5A, CD8B, SNRNP40, PMAIP1, PPP4R2, CHAF1A, PPFIBP1, TTC23L, YJU2, UBA5, CYREN, BIVM, SSR1, CCDC77, NEK2, MYO9B, CERT1, RPS8, LRP6, HDAC7, HRAS, TRAPPC13, RBL1, UBE2S, SUFU, GHITM, ZNF608, DCP2, G3BP2, C6orf62, ENY2, MRE11, TMEM229B, CFC1B, CCR6, RIOX1, KAT2A, EXT1, RBX1, NAIP, LIMS1, RPL28, ATP6AP2, RPUSD4, ZFAT, ACTR5, OGFR, HELLS, CD99L2, CNR1, FCGR1A, PDS5B, ATG16L1, KIRREL1, DROSHA, TSLIG3A, TIMM17B, GTF2H2C, FAM222B, STMND1, NFYB, ADAMTS16, PFDN5, ERC1, MICOS13, CMC1, HAUS8, SPINT1, TSPYL1, KAT6A, EIF3F, EVX2, IFT88, STAG2, NOSIP, BRMS1, PAN3, KIF18B, TMEM198, PTPN14, TOGARAM1, OGA, NPM1, ASPM, PARL, GTF3C2, TXNDC16, TTC3, ATP1A1, SERF1B, C19orf53, TMX2, DCP1A, HSPA14, AATF, PDIA4, LSM12, TAF5L, ESYT1, FAM107A, ZNF710, BPTF, ING1, PRKCI, IFT22, MAPRE1, RNPS1, CPNE1, C11orf71, RAI14, SMURF2, ZBTB2, KPNA2, SLC25A33, H2AZ1, IL18R1, AGO1, HDAC8, ZNF90, PUM3, SLC11A2, FRMPD2, WDR7, RALGAPA1, RACK1, BCR, KIDINS220, CRLS1, GDF7, KRTCAP3, MIEF1, CEP128, MID1IP1, DIPK1B, CAP1, TUFM, TNKS2, CAPG, VGLL3, MESD, SHLD1, CMC2, DMRT3, EIPR1, NUP188, NKRF, C14orf119, SURF2, PSME3IP1, PTPRF, MEAF6, NOTCH2, GET4, QTMAN, TMEM68, SHC1, BCLAF1, GNPNAT1, TINF2, SMN1, INPPL1, TGDS, NEUROD1, HUS1, SFPQ, ANKRD49, GPX3, NEDD8-MDP1, TRIP6, ZMIZ1, PHF8, MDC1, TTLL10, ATF7IP, SENP2, USP22, ARHGAP11A, HOXC4, ANKRD17, PRCP, TERF1, DENND5A, KCTD10, CLK3, RANBP2, SEC62, DEGS1, RASA2, GTF3A, FAM216A, SPAG9, MDM2, SIN3B, POLE3, PLEKHG2, RSPH3, SOS1, MAU2, TM9SF3, PTRHD1, CALU, TTBK2, GMPR2, FNIP1, PKMYT1, ARAP3, RRP8, THAP2, PIP4K2C, PPM1F, PORCN, ARHGEF18, CST1, MAGED2, PPP2R1A, UBE2M, THAP12, ATP6AP1, PHF6, SRGAP2, PSPC1, TAF9, ZRSR2, EXOC5, CYLD, CDK4, COG5, HAX1, FOXK2, USP44, UNC13B, RAD9A, CDC42EP5, CHAMP1, INTS13, BAK1, DET1, ZFYVE9, CATSPERE, SLC25A46, ELK3, UBE2D3, MCTS1, PPP1R10, ACTA2, LYPLA2, ATL3, PIH1D1, TRIM28, TMTC2, CORIN, HNRNPLL, PPP2R5E, PAPPA, RAD17, HIVEP1, CENPO, LUZP1, NR2E3, DDA1, PARN, BMS1, PPP1R16B, NONO, STT3B, TCTN1, HNRNPA2B1, ZWILCH, NPDC1, JPH3, CD22, CCNP, LTN1, MRGBP, GATA3, DHRSX, ZNHIT3, EAF1, INTS6, BRPF1, UBE2C, GDI2, VPS26A, WDR86, ACAD11, TP53, GAL, CSNK1A1, GLYR1, BRAP, PKNOX1, KIFC1, NIPBL, FAR1, GPBP1, NPY4R, PPIL1, CYP51A1, SKP2, FUBP3, VIRMA, PCGF1, FAF1, GGCT, HYDIN, MAP3K7, METTL25B, HUWE1, DNASE1L1, PGPEP1, BEND2, IBA57, PRPF40A, GTF2IRD2B, BBC3, EMD, CTDSPL2, GNAI1, PDLIM7, ZNF460, ATP2C1, SDF2, UFL1, SYT14, PFDN1, RPL36A, YPEL3, SUPT4H1, BUB1, RNF2, ATP5MK, SRSF6, DGCR8, NDC1, CBLL1, NDUFS4, AKAP3, HES1, DNMT1, SNRPB2, ELOF1, UFM1, FGD1, NRF1, ELOVL6, PFDN4, RNF146, KANSL1, DCUN1D1, EIF4H, AEN, RPS14, PPP6R3, NDUFAF6, TRAPPC6B, TBC1D31, LCOR, AKAP10, IFT46, TRAPPC2L, KIFAP3, GTF2I, COPS8, YJU2B, CCS, PTK2, ATM, MDM4, SLX1B, MYSM1, PTPN20, TMEM86A, USP48, ZFC3H1, EIF4B, CORO1B, AHR, MPHOSPH8, NDUFC1, GOLGA7B, RPL14, ZNF296, CFDP1, ERCC1, ZCCHC8, SLC4A1AP, MON2, PPM1G, USF2, C6orf47, ARHGAP4, CISD1, TP53BP1, ASXL2, CUL3, SNF8, SACK1H, GNE, H1-4, NSG1, PTBP3, FECH, PNKP, USP1, ROR1, MED19, GPRIN2, SERBP1, SUPT7L, PCGF2, L3MBTL2, TAF4, XKR8, LRRC40, AMOTL1, AP3B1, ISY1, HMGCR, SGF29, FLII, FZR1, BRD1, UBR5, STIMATE, MBIP, NUDT15, ZC3H7A, SAP30BP, WDR70, CENPU, ARHGEF5, PRAMEF12, VPS9D1, TRIP12, TRIM56, CDK2, RPS11, BOLA2, JMJD1C, UHRF1, INTS10, ANKRA2, KDM3A, SAP30, KLHL5, TAF3, APEX2, SMG7, ZNF787, ANAPC13, ZNRF3, FOXK1, CNOT3, TUBA1C, TMED2, TADA2B, PMVK, NF2, SUSD6, REC8, FBXO28, PRKDC, GPHRA, ISCA1, POLE4, ESYT2, CHCHD3, SMN2, MOSPD2, SERF1A, CYFIP2, MLLT3, KAT5, VPS51, HIGD2A, TNRC6A, ACLY, SPRR2G, PICALM, PIGB, MED12, ACTR8, OCIAD1, CABIN1, H2BC21, B3GAT3, SMARCA5, FAM3B, TBCC, SGK3, ZNF43, PHC1, SOX2, DYNC1LI1, SRCAP, FKBPL, USP15, GOLGA7, AJUBA, AUNIP, RUMY1, SUGP1, TCAF2, B4GALT7, DOCK1, SAE1, CORO1A, WEE1, PABIR1, GPI, LRRC28, UBE2E2, PIGL, PHYH, GNG4, PLCG1, C21orf58, BTBD9, SAMD1, GPHRB, SRSF11, ZC3H7B, ITGB3, CLDN3, POC1B, CHTF18, POLR1B, NAE1, GTF3C4, UFC1, RPL29, TPR, ATRN, BACC1, ZNF121, PPP6C, AP1B1, LAMC1, DEDD, SETDB1, KATNA1, CHEK1, DUSP22, ZNF655, ZMYM4, PEX7, KDM4A, PLOD3, KIF22, MARCKS, NUDT22, TCTN2, EVI5, PTPN12, CENPF, MLLT1, SERPINB9, NRBP1, UBE2Q1, TAF6, ZBTB7B, HEXIM2, CSDE1, HMGCS1, CWC25, MAD2L1BP, RUNX1T1, ABHD16A, ACAT2, ZNF644, TRIM52, HGH1, TM9SF2, S100A16, FBXO8, CCNK, DCLRE1B, PLEKHH2, TCF7L1, RPL9, ARRDC4, RBIS, ARID1A, USP28, HEXIM1, PCNX3, POLG, PRC1, PLA2G7, CREBBP, PIMREG, MMAB, EYA3, DPF2, TRIR, DNAJC3, UBA2, IRX1, PURB, AGPS, ELMO3, LSR, ADAM18, AGO2, PDSS1, AK2, SREBF1, PALB2, TAF11, EEIG1, CEP63, IBTK, USP3, RSPRY1, ZSCAN18, MKI67, DHRS3, FBXO42, CCDC12, MED25, WDR82, SLC30A3, TMEM81, ESRP1, TCF3, KCTD3, PINK1, SLF2, ZC3H4, CTNND1, LIAS, DDX31, GPATCH8, SCYL1, RIF1, USP10, RBM34, FDXR, SMAD1, SINHCAF, RPL34, CNOT11, UNC45A, CCDC6, NCOA6, RAD21, HMBS, BAD, RAC1, BRD2, SF3A2, TPI1, MNT, DCPS, RYR3, IMMT, ATP12A, PDS5A, ZNF236, AP1G1, SND1, VPS26C, CHST15, DHH, COPE, XPC, SPECC1L, SMARCAL1, ATRIP, ROCK1, ISOC2, NAA30, TATDN2, DCAF4, ADD1, MSI1, XPO5, MED24, VEZF1, CCDC137, DPP9, ACADS, SOX4, LEO1, CENPL, SPEN, KAT7, CHERP, TULP3, ANAPC7, KDSR, ZNF444, CENPQ, ARL14EP, ZNF286A, C1D, MTF1, RNF8, ZBTB4, ZIC2, UBE3A, FUT7, OCLN, FBXL14, SHCBP1, TCAF1, BICDL1, TRIM24, EHBP1, PPP1CB, RBM47, RAB1A, MEX3A, DICER1, NSDHL, RAD1, SSBP3, ORC5, IFT57, TUT4, XRCC1, SREK1IP1, WDR18, PKDCC, SLC38A10, RBM7, CDC26, MAP4K3, GPR137, STX7, ARHGAP11B, U2SURP, STK3, MED13L, LHFPL6, GNB1, UBE2O, FERMT1, ILF3, ATPAF2, COP1, LDB3, RASAL2, ZAR1L, STX4, SUB1, SALL2, DOCK2, CTIF, NUTF2, HEATR3, CNKSR3, GTF2H2, ATP6V0E1, MMUT, SMCHD1, FNBP4, SUPT20H, MCM7, SNRK, ZDHHC17, PPME1, SPIN1, NDUFS8, MAZ, NEMP1, C11orf58, INPP4A, RHOG, RAD51AP1, PTBP1, EIF4A1, SNAP29, RTKN2, COG6, CTNNB1, MED13, NUFIP1, PYGO2, DNAJC2, PPP2CA, STN1, KMT2D, RBM15, PIGY, SLX1A, SERTAD1, GPALPP1, PPP2R5C, MTF2, TRIP13, SPTLC2, DBF4, ATXN2L, NBPF14, CCNE1, UQCRC2, GMEB1, ARHGAP21, PRR14L, DUSP11, CSNK2A1, ICMT, RPS13, UBA3, GFRA4, HIF1AN, MAGOHB, STEEP1, CHRNA7, HIBADH, RNF168, INTS14, GRWD1, ARF1, CWC27, LYRM7, NAA15, NABP2, MBD6, CAB39, HSPA13, DDX10, HSPA4, MRRF, PSPH, USP42, UBE2R2, UBE2E3, UHMK1, DUSP12, MANSC1, ZZZ3, PSMG3, PDZK1, LNPEP, ING5, ZNF740, POC1A, NXT1, IPO7, ANLN, WNT3A, PRMT7, CHEK2, STRADA, CSK, METTL15, AFDN, GTF2IRD2, MED16, PAN2, CDK10, DOT1L, OXR1, NSMCE4A, PLEKHA5, UBE2G2, ILK, PATL1, GART, HNRNPUL1, WDR37, KDM5C, PCSK1N, DR1, ZC3H14, SPRY4, CACHD1, MTCH2, MICOS10-NBL1, RBM5, RIC8A, FDX1, H2AC4, ARHGEF2, UBE2L3, HIKESHI, G0S2, ZSCAN10, MED23, PABPC4, SCAF11, HCN2, CTXN1, KLF5, IPO5, LNP1, MED15

Column: NIHMS1920094-supplement-Table_S4.xlsx-Table_S4C-ensembl_gene_id
Genes (951): MLLT1, SREBF1, PCNX3, MTCH2, GDF7, STRADA, ZNF444, MCTS1, KLF5, MAP3K7, TIMM17B, SCYL1, CTIF, AMOTL1, ZSCAN18, ZFC3H1, LYRM7, PCDHGA12, TAF4, CHAF1A, S100A16, DHRS3, TMED2, CCNP, ARHGAP4, CWC27, NUFIP1, PPP6R3, GPATCH8, SPEN, C14orf119, CNKSR3, L3MBTL2, UBE2R2, RBIS, SAE1, BRD1, TINF2, PLEKHA5, SPINT1, RNPS1, NPDC1, HUWE1, PHF8, PIGY, LDB3, RAC1, SPRY4, ADD1, RBM5, RPL28, ZNHIT3, ARL14EP, INTS14, CD99L2, EIF4A1, CHAMP1, BBC3, TM9SF3, CCNC, ZNF121, ARID1A, B3GAT3, EVX2, CEP63, DENND5A, SDF2, IFT88, PLOD3, NRBP1, OCIAD1, RBM15, SUPT20H, PTPN12, PYGO2, PRKDC, DHRSX, HEXIM1, GTF2H2C, PARN, TSLIG3A, ENY2, CEP128, XPC, IBTK, AFDN, SMARCA5, ZIC2, ICMT, PHF6, HRAS, GMEB1, HSPA4, BACC1, NKRF, BAD, SSBP3, WDR37, ZEB2, TRIP12, RPL29, MLLT3, TUFM, EIF4B, LTN1, KDM5A, UFM1, MAGOHB, NR2E3, PMAIP1, DUSP12, CHCHD3, FAR1, PSPH, WDR18, USP1, MPHOSPH8, NSG1, IFT57, ACTR5, TRAPPC2L, TRIP6, COP1, DNMT1, UHMK1, GOLGA7B, PDLIM7, ACAT2, TRIM28, TPI1, DEGS1, AP1G1, COG5, UFL1, PTBP3, TTC23L, TBC1D31, EPC1, ATF6, ARHGEF5, SF1, AK2, AKAP10, CHRNA7, HIVEP1, PPP6C, ZNF740, SNF8, POLE3, RPS4Y1, ARHGAP21, CENPQ, KIF18B, CYLD, PRMT7, EVI5, ANLN, SUSD6, GNG4, SNRPB2, EAF1, LIMS1, MAU2, PLEKHH2, FAM107A, DIPK1B, KANSL1, WNT3A, PTPRF, UBA2, SUB1, UHRF1, NCSTN, ATP5MK, FBXL14, CCDC12, UBE2O, APEX2, RAI14, ATPAF2, TXNDC16, HDAC7, LNPEP, HDAC8, NUDT15, POC1B, HNRNPA2B1, ATP1A1, MARCKS, YJU2, GLYR1, FUT7, RANBP2, FAM222B, MDM2, SND1, RNF168, PPP1CB, METTL15, SERF1B, SUPT3H, STIMATE, UBE2D3, FUBP3, PCSK1N, VIRMA, C11orf71, DCUN1D1, DCP1A, POLE4, CCDC6, HNRNPUL1, BOLA2, PIH1D1, CHERP, MON2, NCF1, GHITM, FNBP4, STMND1, CSK, NDUFS4, TULP3, TATDN2, AP1B1, XKR8, WNT7A, RAD9A, CENPF, PKDCC, C21orf58, PGPEP1, SLC30A3, VGLL3, KCTD10, SAMD1, AHR, CORO1B, IPO7, SLF2, MIEF1, KRTCAP3, JMJD1C, NEMP1, CDC26, PAPPA, QTMAN, LRRC40, KDM3A, RBX1, DHH, FLII, TRIM56, DYNC1LI1, ZNF90, TFAP4, SMG7, UBE2E2, TLE5, LYPLA2, DCUN1D3, HSPA13, ROCK1, GTF2IRD2B, TLN1, CCNQ, ZNF655, ELMO3, HELLS, FOXK2, WDR7, TGFBR2, ACTA2, IFT46, TCAF1, EMC1, ZNF43, EYA3, SMARCAL1, GAPVD1, CCR6, ATP12A, MED25, CENPL, TMEM198, SRGAP2, BIVM, SPECC1L, ATXN2L, WDR86, CTNNB1, PPP2R5E, DCPS, TNRC6A, AGO1, DPP9, CDC42EP5, PRAG1, ANAPC13, AUNIP, LNP1, ATRIP, TRIR, ESRP1, KIF22, KLHL5, USP3, ROR1, GNB1, BCLAF1, HAUS8, HYDIN, BICDL1, CST1, ZMIZ1, RPL34, SERPINB9, RAD1, CYP51A1, MAD2L1BP, PIGB, RNF146, PAN2, UBE2G2, ACAD11, TMEM81, OPRD1, UBA3, ASPM, SUPT4H1, PATL1, DUSP22, DNAJC3, SHLD1, BRPF1, USP44, BTAF1, MDC1, DHX35, SSR1, RRP8, PPP1R16B, CATSPERE, DDA1, CFC1B, PKNOX1, H2AC4, SERBP1, MED13, SERTAD1, PRR14L, ABHD16A, RALGAPA1, PDSS1, SKP2, WDR89, CUL3, HEATR3, VPS26C, NONO, TRIM52, KDM4A, ZCCHC8, PRKCI, UNC13B, DBF4, MRRF, ZSCAN10, RBM34, MED13L, LAMC1, TCF3, KIFAP3, MAP4K3, G0S2, MEAF6, MED23, PARL, GTF3C2, PHC1, ZC3H14, ZNF286A, BAK1, TIMM10, HAX1, VPS51, GPHRB, CWC25, TICAM2, SUFU, RACK1, ACTR8, UFC1, COPS8, CSTF2, KIRREL1, KAT5, TMEM68, HES1, CYREN, WEE1, USP28, RNF2, RAD51AP1, SNAP29, TMEM86A, HMGCS1, RSPH3, NEDD8-MDP1, MMAB, TRIM24, DGCR8, ATM, SF3A2, DUSP11, KAT7, NEK2, PTK2, SOX2, TCTN1, ATRN, TTC3, ARAP3, CERT1, ZBTB7B, CAPZA1, OGA, MCM7, GET4, TRABD, NOTCH2NLA, CORO1A, MDM4, FBXO8, ATP2C1, MRGBP, TSPYL1, SMARCC1, SNAI1, NOTCH2, PTRHD1, SCAF11, COG6, CNOT11, SURF2, SNRNP40, GPHRA, ELK3, RYR3, GGCT, CMC1, RPS8, INTS15, ZC3H7A, BRMS1, MTF2, STK3, BCKDHA, SETDB1, CCNK, UNC45A, RHOG, FECH, ZAR1L, BRD2, THAP12, GNAI1, TRAPPC13, PMVK, C6orf62, SMURF2, ESYT1, KAT2A, ZBTB4, HLA-DMA, CMC2, DCP2, GTF3C4, GNPNAT1, RUMY1, RPL36A, PTPN14, CAPG, KATNA1, STX4, NPY4R, GDI2, SMCHD1, DOT1L, INO80C, LUZP1, SENP2, MOSPD2, LSM12, STEEP1, TACC3, FBXO42, CDK10, UBA5, ADAM18, YJU2B, CD8B, TRAPPC6B, AGO2, PPM1F, SLC25A46, AJUBA, BMS1, SPAG9, NUDT22, OXR1, H2AX, CSNK1A1, ILF3, LIAS, MYO9B, ZDHHC17, H2BC21, H1-4, GNE, HOXC4, ZNF644, VEZF1, POC1A, CBLL1, NABP2, RPS13, HIGD2A, ATP6V0E1, CPNE1, ATL3, LHFPL6, SIN3B, CALU, TP53BP1, EIF4H, NAA30, USP10, HIF1AN, RPS14, TAF11, WDR82, FBXO28, USP48, SHC1, INPP4A, FRMPD2, SLTM, HSPA14, CSNK2A1, BPTF, SMN1, EXOC5, ATP6AP1, DPF2, KMT2D, FGD1, ZFYVE9, TMX2, ISOC2, SLC11A2, THAP2, RBPMS2, CDK4, DICER1, FAF1, TMSB10, SMAD1, ZC3H4, GFRA4, CTNND1, EIPR1, FDXR, ZNF462, MID1IP1, NUP188, DEDD, BRAP, TAF5L, SINHCAF, ARHGAP11A, TUBA1C, NRF1, CSDE1, SGK3, PPME1, RASAL2, SLX1B, G3BP2, SERF1A, PPFIBP1, UBE3A, PPP2CA, DMRT3, CCDC77, PABPC4, ARHGEF18, GTF3A, NUTF2, VPS9D1, NDUFC1, TM9SF2, ZNF608, POLG, ITGB3, PNKP, C11orf58, MEX3A, RAD17, PIP4K2C, CORIN, PFDN4, MAGED2, KAT6B, UBE2L3, NDUFS8, RPUSD4, PLEKHG2, CHTF18, ANKRD49, AP3B1, EHBP1, EIF3F, PURB, ZNF710, PPM1G, CNOT3, IL18R1, U2SURP, PRAMEF12, ISY1, GPRIN2, RUNX1T1, PLCG1, ARHGAP12, ANP32B, CHEK2, SLC25A33, OCLN, STAG2, SRCAP, GATA3, LSR, METTL25B, ACADS, ADAMTS16, RIF1, SPIN1, BCR, RBM7, DET1, DDRGK1, MAPRE1, MBD6, MED24, PHYH, ERCC1, NOSIP, ARHGEF2, PAN3, UBE2S, HCN2, GPX3, GTF2I, C6orf47, IFT22, ATG16L1, ABCB10, RNF126, EMD, MKI67, ZZZ3, PUM3, ILK, CTXN1, CCS, SUPT7L, SREK1IP1, RTKN2, ZNF296, PPP1R10, UBE2E3, RIOX1, KIFC1, PAXIP1, HNRNPLL, CTDSPL2, PPP4R2, DR1, ELOF1, TUT4, C19orf53, ZC3H7B, INTS10, KLLN, NAIP, SRSF6, MESD, ELOVL6, PABIR1, AATF, IBA57, FERMT1, FNIP1, IFT172, RBM14-RBM4, UBE2C, DCLRE1B, DNASE1L1, RAD21, DOCK2, UBE2M, CHEK1, CDK2, TMEM229B, NDE1, FOXK1, SGF29, LRP6, NSMCE4A, HUS1, USF2, NIPBL, MAZ, CLK3, USP22, PKMYT1, GMPR2, SALL2, RAB1A, SLC4A1AP, SPTLC2, SOX4, GTF2IRD2, HEXIM2, ISCA1, NEUROD1, SMN2, CACHD1, CCNE1, RBL1, NXT1, CHST15, TRIP13, STT3B, ING1, ARRDC4, MED19, CREBBP, KCTD3, SEC62, PRPF40A, PDIA4, PINK1, GLCE, TNKS2, SLC38A10, EEIG1, PEX7, PDS5B, MMUT, TPR, ZMYM4, ATF7IP, BTBD9, RNF8, PRCP, CNR1, EXT1, TMTC2, TADA2B, CAB39, FDX1, HIBADH, ARF1, DCAF4, SHCBP1, MYSM1, HIKESHI, MNT, SLX1A, USF1, RPL9, TMEM258, RPL14, SOS1, ZRSR2, INTS6, KAT6A, YPEL3, CAP1, C1D, CSPP1, GOLGA7, TTLL10, HMGCR, PICALM, GPI, DDX31, MSI1, MED16, TAF6, XPO5, CENPU, GPR137, AGPS, NSDHL, IPO5, GTF2H2, PDS5A, TP53, PCGF2, ANKRA2, DROSHA, FAM216A, PIMREG, NF2, SNRK, ACLY, NFYB, BEND2, ESYT2, CLDN3, LRRC28, STN1, ANAPC7, PTBP1, PSME3IP1, ASXL2, SACK1H, GRWD1, CABIN1, CYFIP2, MYH9, ZFAT, TOGARAM1, RSPRY1, UQCRC2, POLR1B, DNAJC2, MANSC1, KIDINS220, NDUFAF6, RIC8A, AEN, PLA2G7, B4GALT7, PPP2R5C, TAF3, H2AZ1, ZNF532, ZBTB2, ZNF460, WDR48, CCDC137, MTF1, USP15, INTS13, XRCC1, NPM1, USP42, PSPC1, INPPL1, PFDN5, ZNF787, TAF9, PDZK1, ZNF236, SAP30, VPS26A, UBR5, CISD1, PORCN, PPP2R1A, OGFR, FZR1, TCF7L1, SPRR2G, MICOS13, LEO1, PPIL1, SYT14, ZNRF3, SRSF11, KDM5C, PALB2, TERF1, RBM47, ING5, MRE11, GART, TTBK2, CFDP1, NDC1, BCL2L13, NCOA6, KPNA2, ORC5, NPLOC4, TBCC, PRC1, JPH3, WDR70, NBPF14, TCTN2, MED12, CENPO, MED15, REC8, FKBPL, ANKRD17, ATP6AP2, MBIP, FCGR1A, RPS11, STX7, NAA15, SFPQ, PFDN1, UBE2Q1, GNA13, IFT52, GAL, COPE, SUGP1, TCAF2, BUB1, SUPT5H, IMMT, DOCK1, RASA2, EXOSC1, KDSR, PIGL, AKAP3, GPALPP1, DDX10, IRX1, FAM3B, ERC1, CD22, SAP30BP, HMBS, GPBP1, PCGF1, TGDS, CRLS1, PSMG3, TOP1, ZWILCH, NAE1
